Paper: PMC7488294
Gene lists read by software from the paper's tables and supplementary files (Rummagene). Names were converted to human gene symbols, whatever the organism studied; row order is not kept.

Column: 12964_2020_Article_639.nxml--Target_mRNA
Caption: Expression of the genes CYR6**1**  Primers used for real-time quantitative PCR (qPCR)GAPDHFRCDX2CTGFCYR61CDC20
Genes (5): CCN1 CCN2 CDC20 CDX2 GAPDH
